Gene lists read by software from the paper's tables and supplementary files (Rummagene). Names were converted to human gene symbols, whatever the organism studied; row order is not kept.

Genes (12): PTBP3 SH3TC1 BCL11A RGS10 RGS3 KIF25 RAC2 PANX2 DNAJC25 GNA15 EIF2AK1 SLC22A12
Column: v1.xml-Table_3-Unnamed_10

Paper: PMC13310568
